Paper: PMC5556055
Gene lists read by software from the paper's tables and supplementary files (Rummagene). Names were converted to human gene symbols, whatever the organism studied; row order is not kept.

Column: 41598_2017_Article_8576.nxml--Gene
Caption: Taq kit (Takara Bio). The primer sequences from this study are shown in Table **1**  Primers for real time PCRMMP-2MMP-9VEGFTNF-aIL-1βIL-6Cox2GAPDH
Genes (6): GAPDH IL6 MMP2 MMP9 TNF VEGFA
